Gene lists read by software from the paper's tables and supplementary files (Rummagene). Names were converted to human gene symbols, whatever the organism studied; row order is not kept.

Genes (10): RANBP3 SCIN GPX1 ATF3 DHRS3 CYP26A1 BHLHE40 TNFRSF11B PLAT PLAU
Column: 12079_2020_575_MOESM1_ESM.docx-0-Gene_symbol
Caption: differentially expressed (DE) genes in contact co-culture can be found in Supplementary Data (Table **SI**)  (DOCX 28 kb)

Genes (107): CDC42EP3 UGT1A1 BNIP3 DDX54 CD151 BCAM SERPINE2 ADAMTS15 SART3 SCIN IFRD2 RPIA SERPINB10 MAOA GRHPR CEP350 MT2A CDKN2D BIRC6 MYL9 CXCR4 MT1A NPDC1 PTGS2 KDM3A GDF15 ACIN1 TNFRSF11B ADGRF1 DSEL TMC6 EFEMP1 ZNF317 CFLAR DEDD2 SLC35F5 TNFSF15 DHODH SNX9 STIM1 QSOX1 CREB3L2 FYRD1 GCN1 EIF3F GPR35 RPS2 BCKDHB UGT1A6 TNC ANGPTL4 VAT1 CHAF1B MICU1 TM4SF1 TMEM37 MARCHF3 PTK7 CERT1 GPAT4 AK4 TIPARP LMNB1 PLA2G4A ISG20 GALK1 LBR RESF1 MYH15 S100A10 CCNA2 IKBIP NFYB INHBA CCND1 BRAP FUT6 MCUB DHRS3 SDC4 CYP1A1 CYP1B1 ATG3 EHD2 POLR2L PTGDR DCBLD2 N4BP2L1 CLDN1 DTWD2 SPSB3 PLAU TXNRD1 RND3 RPS9 CDKN2A ZFYVE21 WDR45B PRSS23 SBSPON SLC14A1 P2RY2 RAI14 SLC2A1 CAPN2 PTGDS EHD1
Column: 12079_2020_575_MOESM1_ESM.docx-1-Gene_Symbol
Caption: differentially expressed (DE) genes in contact co-culture can be found in Supplementary Data (Table **SI**)  (DOCX 28 kb)

Paper: PMC7642185
